Paper: PMC10340308
Source: Rummagene, which extracts columns of genes from supplementary tables. Genes are given as human symbols even where the study used another organism, and not in the table's order.

Column: cells-12-01766.pdf-2-Gene
Genes (5): NLRP3, NLRC4, NLRP1, MEFV, NLRP12

Column: cells-12-01766.pdf-2-Disease
Genes (4): NLRP12, NLRC4, NLRP3, MEFV
